Source: Rummagene, which extracts columns of genes from supplementary tables. Genes are given as human symbols even where the study used another organism, and not in the table's order.

Genes (11): APOC2, CD5L, CFHR1, ECM1, FGA, GC, HP, LRG1, PF4, SERPINA1, SERPING1
Column: nss-13-873.nxml--Gene_Name
Caption: which 5 were upregulated and 9 were downregulated in RLS compared to healthy controls. **Table 1**  Table Displaying the Main Characteristics of the Differentially Expressed Proteins in Patients with RLS Compared to Healthy ControlsAPOC2LRG1-ECM1GCSERPINA1CD5LHPFGACFHR1PF4SERPING1

Paper: PMC8243594
